Paper: PMC9560174
Source: Rummagene, which extracts columns of genes from supplementary tables. Genes are given as human symbols even where the study used another organism, and not in the table's order.

Column: pone.0276120.s004.xlsx-Table_S3-Table_S3_Differentially_expressed_genes_between_high-and_low-risk_group
Caption: (Log fold change >1, P<0.05, n = 1150: 416 up-regulated and 734 down-regulated genes, **S4 Table**)  Differentially expressed genes between high-and low-risk group.(XLSX)  Click here for additional data file
Genes (1047): LAMB1, OTOS, CD248, ABI3, ARHGAP44, SLC37A2, STEAP3, CSMD3, S100A2, VIM, PTER, TEKT2, SNAP91, FAM133A, LAIR1, SERINC2, ZBTB42, APOL1, SMPD3, CELF3, CTSS, MGP, ATOH8, ANK1, GADD45A, EMILIN1, LRTM2, WEE1, CPVL, OLR1, CCL5, TYROBP, FKBP9, CNTNAP5, CTF1, ATP2B3, MYL12A, ASF1B, DEF6, IBSP, VSIG4, NRGN, NEFL, JPH4, AKAP5, MAP3K9, MS4A6A, SLC2A10, DYNC1I1, CHST6, CASP6, PIRT, CACNA1B, TACC3, CAPS, WDR38, EEF1AKMT3, NFAM1, MAP3K7CL, CAMK4, TENT5A, PLA2G4A, NRSN1, CALHM6, RGS16, HOXA5, ECHDC2, FPR1, TIMP1, CDHR1, CD53, C3, GNG3, SECTM1, FCGR3A, IGFBP3, SLIT1, JPH3, CCDC92B, ANK3, C3orf80, SVOP, CASP1, TMEM176A, SCN3B, SKAP2, KLHDC8A, LRRK2, FAM20C, PRR36, CPNE9, ZFR2, FBP1, SPOCD1, MCUB, TNFRSF12A, MSN, CAPG, HLA-B, DNALI1, PLBD1, NAP1L2, PLAT, LAMC1, ANXA2R, MMD2, SYNC, SYT4, LYZ, CAMKK1, SERPINF1, CNTNAP2, ICAM5, SERPINH1, GLT1D1, IQGAP3, SNCA, DUSP9, DMRTA2, DIRAS3, TLR2, SLC6A17, GSAP, CIMAP1B, SOD2, MORN5, POSTN, NEUROD2, TCIM, ATP8A2, CARTPT, TM4SF1, CRB2, NGB, UNC93B1, RSPH1, HCST, LTBP2, ARHGDIG, FOXJ1, ACSL6, SLC60A1, RRM2, COL14A1, CD58, CTSZ, FGFBP2, CHN1, EMP1, IFI6, PDLIM1, CACNA2D3, KCNT1, FN1, TMCO4, CD302, ADGRE5, SWAP70, HLA-DQB2, VIP, CCN1, LTF, RBFOX1, DIRAS2, RSPH4A, KIF20A, HSPB6, SYT5, ADAM11, NPNT, PRAM1, HLA-DQA1, FBLIM1, NAMPT, KCNAB2, POGLUT3, LRRC25, HLA-DMA, KCNA1, APOBEC3C, SLC25A43, ANTXR2, APBB1IP, GABRB3, MSR1, ABCC8, SRRM4, SDC1, CARD16, ANXA1, HLA-DPB1, IGFBP2, SPATA6, TLR3, ISG15, TNC, DOCK2, ELAVL2, F3, DDX60L, IL13RA1, CDCA7L, CALB1, SH2D5, PAK3, DLGAP3, SYP, CDC45, CD44, HPCAL4, TCEA3, LMCD1, GPR17, PIK3R5, CCK, LCP1, PTPRT, GPNMB, UBE2C, DDN, HK2, MATN2, LAMA4, TMEM119, PALM3, TMEM271, LILRB1, PROM1, LGR6, MXRA5, F5, FSTL1, EPHB2, SLC30A3, CD163, NGEF, TFPI, RARRES2, CAV1, TLCD3B, SOHLH1, DMTN, GPR183, DOK3, FBLN5, NPTX1, PDGFA, RGS4, IL13RA2, TNFAIP6, NMNAT3, SNAP25, BCL2A1, PTPN6, CHRM4, AHR, SLC11A1, SPC24, CFAP300, NEK2, PDLIM4, LIF, GRIN1, FGL2, CHI3L1, RNF135, FAM181A, BUB1, COL5A2, CDK2, KIF2C, HAVCR2, C1orf115, CNGA3, ITGA2, GABRA3, PCDH8, BTK, CPLX1, SHISA9, CP, HCLS1, EPCIP, NALF1, C5AR1, METTL1, UNC13A, SLC17A8, PLA2G2A, TMEM176B, FPR3, AJUBA, GFRA1, CREG2, RASD2, MS4A7, IL18, MMP14, ST8SIA4, SERPING1, CCDC8, STXBP1, MYH7, ANKRD33B, CX3CR1, PTGFRN, SERPINA5, IQGAP1, GLIS3, SIGLEC9, FCGR1A, HLA-DPA1, SYT1, CKMT1A, DOCK8, WSCD2, HOXD9, RHOC, CYBA, CSF3R, PDIA5, IFI44L, SAA1, ANG, ACSS3, HLA-DMB, AK5, AIF1, ADAM19, B3GNT7, ADAM28, CCNB1, CRHR1, C4B, MFAP4, CDCA8, SLC1A6, PPP2R2C, MYO16, SPRN, TMEM130, CDKN2C, GABRB2, CHRNA4, APOL4, CACNG3, PLPPR3, ITPKA, FLNC, NEFH, FOXD1, KCNC1, FGFBP3, S100A4, HPCA, TUBB6, FCGR2A, CCER2, PRKCG, INPP5D, FYB1, C8orf88, NEURL1, CD14, BSN, ISLR2, LHX5, C1RL, SLC6A7, COL1A2, LATS2, MUC1, RNASE6, CAMK2A, FMOD, CDC20, SNCB, C1QL4, BATF3, ADPRH, CYP4X1, TMEM132D, ZNF217, PLAU, GPR27, PRLHR, SPAG1, RBP1, HLA-DRA, PTGS1, MAST1, NOG, BUB1B, ST8SIA3, FAM163B, OIP5, SYT16, FLNA, TPX2, SERPINI1, C1QL3, KCNIP2, HTR2A, NEK6, ITGA3, TLR1, CHD5, MAPK8IP2, C3AR1, S100A9, SMIM10L2B, HCN1, GRIK1, SYN2, LY86, RAC2, CPNE7, ALOX5AP, STX1A, HOXD8, CARMIL2, ENTPD3, FAM114A1, SFRP4, SLC8A2, HLA-DRB5, VOPP1, SLC43A3, SOD3, MOXD1, ZNF518B, LAPTM5, BMP8B, SOCS3, RUBCNL, LGALS3, SHANK1, CYTL1, SMIM3, SERPINA1, PARP12, MT1A, PACSIN1, C11orf87, EPSTI1, KCNH3, SYNPR, SGSM1, MARVELD1, EVI2B, KSR2, SPI1, NFE2L3, CACNG8, C1QC, SIGLEC14, ITGAL, TEAD2, PCOLCE, CFAP276, TAFA2, CLCF1, RAB32, GPRIN1, TFCP2L1, LRRN4CL, NFATC2, GABRG2, CMTM7, OASL, NDNF, LHFPL2, C1S, HAS2, PCP4L1, SPRY1, TMT1B, EPHA10, PDE2A, FZD2, PRKCB, KIF4A, PBK, VASN, IKZF1, S100A10, IL1RAP, SCIN, PLA2G5, HIP1R, SPP1, GLIPR1, RIMS1, NCAPG, COL1A1, HLA-DQB1, NSG2, CLVS2, PI16, PTTG1, CNN3, WWTR1, ITGA5, VWC2L, COL4A2, GJC1, ATCAY, RDH10, TAGLN2, OLFML3, NLRC5, ST14, IFI44, ZNF560, KCNK12, RTN4R, COL22A1, SYNGR3, CLEC2L, KCNJ4, RUNDC3A, DDR2, CRISPLD1, SPEF1, CCDC40, STAT5A, TMEM106A, NEUROD6, GBP1, RGR, SEC61G, WNT7B, WNT10B, SLN, COL28A1, LILRA2, IGFBP5, ALOX5, TEAD3, RIBC1, SULT4A1, PDZD4, PHYHIP, PRSS23, LSP1, SHANK2, ANXA5, NCAPH, TUBA1C, RHBDL1, OCIAD2, COL9A3, MMP24, CA3, CAVIN1, SCGN, DUSP10, SQOR, FILIP1L, COL3A1, TCIRG1, C1QA, CAMK1G, FBXO17, SPHKAP, CA10, CKMT1B, CFI, PYGL, YPEL4, SAMD9, UNC80, TMEM63C, CCR1, FBXO41, TNR, PCDHGA3, ECM2, BEX5, ADAMTS1, CCNA2, C7, SSTR2, C1orf162, SNCG, ARAP3, TAGLN3, BTBD19, ITGB2, IL1R1, SLC7A7, AURKA, OSM, MRGPRF, TASL, GSDMD, SAMD9L, LUM, NEFM, SULF1, CXCL10, KLHL4, CENPF, ZMYND10, HLA-DQA2, CHRNB2, FCER1G, EMP3, STXBP5L, CDK5R2, TLX1, PNMA3, NUF2, RYR3, CPLX2, PARP14, CPNE5, SCRT1, GABRA5, UCP2, CCKBR, NID2, COL11A1, RAD51AP1, PDGFD, SEL1L3, EVA1C, STMN2, TNK2, ACTL6B, NMNAT2, SLC12A5, SCRT2, PIMREG, PLSCR1, DOK6, ELF4, SLC17A7, TESPA1, GNG12, PAK5, ZMAT4, TK1, BACE2, SHC3, GLI3, NDC80, FAM81A, GMPR, OSCAR, CHAF1B, SASH3, SHISAL1, LRRC55, P3H2, LILRB4, EFEMP1, TUNAR, VSNL1, CDH22, HSPG2, ETNK2, S100A6, SLC7A14, TTR, ELK3, SV2B, ASPHD1, KIFC1, ASIC2, VAMP8, RBMS1, FBLL1, GTSE1, FOXM1, SERTM1, LTBR, GNG5, XKR7, VCAM1, CITED1, CHGB, SCGB1D2, REST, VAV1, CD300A, CD86, MELK, FOLR1, AQP1, XKR8, MYBL2, CAV2, FOSL1, DDIT4L, GJA1, CDH18, THBS1, STX1B, HLA-DOA, TMEM151B, IGF2, CCL2, DES, DPYD, TOP2A, BICDL1, CYTH4, SLC16A4, TREM2, SERPINE1, PARVG, DYNLRB2, JAG1, FHDC1, LRRTM4, NEXN, AMIGO2, CNNM1, SLC15A3, CFH, NMI, SRPX2, FRMPD4, CIITA, TEAD4, OLFM1, MEGF11, RPH3A, ANGPT1, PRSS3, RGS7BP, EFEMP2, MRC2, LTBP1, MAL2, CFAP52, FXYD5, CD37, OAS3, NCKAP1L, TEKT1, HCK, ANXA2, BIRC5, PDPN, CHRM1, SAPCD2, RNASE2, GBP3, AMZ1, PARP9, MATK, S1PR3, LINGO1, LPAR6, MYT1, DYNLT5, PSRC1, ABCC3, MMP9, CACNA1I, C1QB, HKDC1, FXYD7, LOXL2, TLR5, CLEC7A, IFT56, SOCS2, SLC32A1, SPA17, PTPN5, GRIN2B, TGIF1, SCN2B, OLFM3, SSTR1, RPS6KA1, RGS7, HAPLN1, MAOB, SLAMF8, CACNG2, NAPB, ITGB4, UPP1, KCNS1, CD93, SP100, SACK1D, PKIB, SLC4A10, TPPP3, SAMSN1, SYTL3, ANKRD35, CD74, ASIC4, CD109, GBP2, CASKIN1, TIPE2, RGS1, HSF2BP, CORO6, GDPD2, TRIP6, ANKRD22, PSD, SUSD5, GRIN3A, FABP5, HLA-DRB1, RASL10A, AMER3, OSMR, TNFRSF1A, NNMT, VWA5B2, AEBP1, COL5A1, INA, G0S2, KCNK13, CABP1, NGFR, KCNC2, NRXN3, GABBR1, NIBAN1, NELL1, CLIC1, KCNJ9, KCNJ3, LPCAT2, ADAMTS15, RAB3A, ALPK3, SMIM18, GDAP1L1, CCNB2, MT1M, RBP4, TAFA1, ANGPT2, HERC5, ZDHHC12, PHETA2, UNC5A, CBLN2, SKA3, CENPU, FBXO32, F13A1, EPHB6, SIGLEC1, FRRS1L, H2BC12, L1CAM, CHGA, BMP2, MPPED1, AR, CPXM2, MAP7D2, NUSAP1, KCNJ11, PCLAF, C7orf57, HS6ST3, FZD6, FCGBP, RAB3C, CTBS, CLEC2B, COLEC12, MCF2, LRRC17, SOWAHA, S100A11, C2, HRH3, CELF4, PLEKHA4, TBR1, PLP2, DRAXIN, FUCA2, PLEK, KCNK3, CUX2, GAD2, HJURP, COL8A2, NCR3LG1, SEZ6L2, HAMP, CBLN4, NPM2, IQSEC3, MYCBP, APOBR, GDA, CBLN1, QNG1, EMILIN2, PIPOX, KIAA0040, HS3ST1, F2RL1, GLRA3, SRRM3, SEZ6L, CAPN5, LYN, DEPP1, CTSC, TLR7, OLFML2B, CHI3L2, UNC79, BST2, TYMP, POPDC1, TSTD1, SLC1A5, MAN1C1, LEFTY2, ICAM1, KANK2, TYMS, TNNT1, AURKB, KCNAB1, PTPRN, C1R, NKG7, CRTAC1, ANO6, NCF4, RPE65, CALY, FRMD3, SYT7, PVALB, VSTM2A, RUNX1, LAMA2, CFAP144, CELSR3, CAMKV, SCN2A, SCN8A, ACTN1, MYT1L, LY96, IFIH1, TRIM67, SHCBP1, COL4A1, RTN4RL1, SMC4, TGFBI, TGFB2, UBE2QL1, S100A3, IQGAP2, NTS, S100A8, MILR1, PTPRC, CYBB, HECW1, SYT13, MX1, TROAP, CFAP96, BCAT1, SDC4, TMEM196, BCL2L12, SHISA6, PLCE1, SLC16A3, FBXL16, SLA, SPMIP4, MYOF, ECRG4, AVIL, LAT2, PCED1B, PHF24, RSAD2, CRYM, BLNK, GABRA1, GABRD, GDF15, THBD, SYN1, THBS4, RBFOX3, RIMS2, MS4A4A, DNM1, MYO1F, PTX3, B3GNT5, FERMT3, CD300C, PCSK2, OAS1, GIMAP2, PTAFR, SMIM43, KCNIP3, TMEM179, FREM2, OAS2, TRAM2, RTP5, CAMSAP3, CD84, RIT2, RIMS3, EMB, HMOX1, CTHRC1, FGFRL1, RAP1GAP2, PLAUR, RAB34, PPIC, DOC2A, ADA2, CIMAP3, CFAP90, EMILIN3, NFATC1, COL6A2, CCDC146, CDK4, ZDHHC22, SYK, DACH2

Column: pone.0276120.s003.xlsx-Table_S2-Table_S2_Coefficient_of_HDAC_genes_in_the_included_model
Caption: * HDAC4–0.585 * HDAC5 + 0.553 * HDAC7 + 0.327 * HDAC9–0.203 * HDAC10 (**S3 Table**)  Coefficient of HDAC genes in the included model.(XLSX)  Click here for additional data file
Genes (6): HDAC4, HDAC5, HDAC1, HDAC7, HDAC10, HDAC9
